Paper: PMC11890862
Source: Rummagene, which extracts columns of genes from supplementary tables. Genes are given as human symbols even where the study used another organism, and not in the table's order.

Column: 42003_2025_Article_7815.nxml-Table_1-Protein_symbol
Genes (17): CNOT9, ELAVL1, HNRNPA1, HNRNPA2B1, HNRNPA3, HNRNPC, HNRNPF, HNRNPH1, HNRNPH3, HNRNPK, HNRNPU, LSM4, PCBP2, SNRPD2, SNRPF, SON, TADA2B
